Paper: PMC5243212
Source: Rummagene, which extracts columns of genes from supplementary tables. Genes are given as human symbols even where the study used another organism, and not in the table's order.

Column: v1.xml-Table_2-Frequencies_by_race
Genes (7): CDH1, KMT2C, MAP3K1, TP53, PIK3CA, TTN, GATA3

Column: v1.xml-Table_3-Gene_Symbol
Genes (29): CAPN10, CRYBB2, TUBB8, ZNF707, ARHGEF12, SCX, LPP, PWP2, DDX51, ZNF816, PIF1, GLI4, FAM3A, PJA2, MFAP3, TOP1MT, NACA2, ZNF276, TSPO, OGFOD2, MIIP, TRABD, SLX9, MAPDA, BAX, LRRC37A2, DNPH1, UCKL1, TREML4
